Paper: PMC7316720
Gene lists read by software from the paper's tables and supplementary files (Rummagene). Names were converted to human gene symbols, whatever the organism studied; row order is not kept.

Column: 41598_2020_Article_66960.nxml--Gene
Caption: Quantitative real-time polymerase chain reaction (qRT-PCR) was used to quantify gene expression of ACTA**2**  Primer Sequences for qRT-PCRACTA2RHOATGFβR1OPNOCNRUNX2
Genes (5): RUNX2, BGLAP, SPP1, ACTA2, RHOA
